Paper: PMC9024694
Gene lists read by software from the paper's tables and supplementary files (Rummagene). Names were converted to human gene symbols, whatever the organism studied; row order is not kept.

Column: jcm-11-02158.nxml--CAR_Target
Caption: trial for both anti-CD37- and CD79B-CAR-T cell products in the early phase of recruitment (**Table 2**)  CAR T cell trials for B-lymphoid leukemias (non-CD19 targeting) and AMLCD20CD22CD19, CD20CD19, CD22CD37CD79BCD33CD123CD33, CLL-1, CD123CLL-1CD38CD33, CLL-1
Genes (7): CD22, CD33, CD37, CD38, CD79B, CLEC12A, IL3RA
